Paper: PMC10239527
Gene lists read by software from the paper's tables and supplementary files (Rummagene). Names were converted to human gene symbols, whatever the organism studied; row order is not kept.

Column: v1.xml-TABLE_1-Cartilage
Genes (6): ACAN, ADAMTS4, CCL3L1, COL2A1, CXCL8, MMP13

Column: v1.xml-TABLE_5-Gene
Genes (16): ADAMTS4, BMPR1B, COL10A1, FGF18, GDF6, GREM1, HIF3A, MMP13, NOS1, RUNX2, SMAD4, TAC1, TGFB1, TNF, TNFRSF11A, WNT16
